Paper: PMC7856389
Source: Rummagene, which extracts columns of genes from supplementary tables. Genes are given as human symbols even where the study used another organism, and not in the table's order.

Column: jib-18-20190110.nxml--Rank
Caption: dependent variable. The prediction results on test data are represented in Table 5 and **Table 6**  Evaluation of predicted genes using Ridge on the basis of R‾2 and RMSEAURKAGSTM1IGFBP5BCL2VEGFRRM2
Genes (18): SACS GBE1 RRM2 PTDSS1 FBP1 ACADS IGFBP5 AURKA BCL2 MAD2L1 PFKP CTPS1 CTSV ALDH6A1 TFRC GSTM1 VEGFA CDC25B

Column: jib-18-20190110.nxml--Gene
Caption: dependent variable. The prediction results on test data are represented in Table 5 and **Table 6**  Evaluation of predicted genes using Ridge on the basis of R‾2 and RMSEAURKAGSTM1IGFBP5BCL2VEGFRRM2
Genes (6): VEGFA GSTM1 RRM2 AURKA IGFBP5 BCL2
